Paper: PMC3132823
Source: Rummagene, which extracts columns of genes from supplementary tables. Genes are given as human symbols even where the study used another organism, and not in the table's order.

Column: v1.xml-Table_1-Cytokine
Genes (12): IL18, IL1RN, IL10, CCL4, CCL2, VEGFA, IL6, CSF2, CSF3, CCL3, CXCL8, TNF
